Paper: PMC9639290
Gene lists read by software from the paper's tables and supplementary files (Rummagene). Names were converted to human gene symbols, whatever the organism studied; row order is not kept.

Column: 12940_2022_922_MOESM1_ESM.docx-1-Locus
Caption: Additional file 1: Table 1S. Distribution of population characteristics in included individuals and the total population of UK Biobank. Table 2S. Single-nucleotide polymorphisms used to build the genetic risk score for type 2 diabetes. Table 3S. The coding of the variables under assessment of the covariates in the UK Biobank study. Table 4S. Pearson correlation coefficients among the five air pollutants. Table 5S. Risk of incident type 2 diabetes according to air pollution within each of physical activity category. Table 6S. Association of air pollution with risk of incident type 2 diabetes according to WHO air quality guidelines. Table 7S. Hazard ratios for type 2 diabetes across tertiles categories of type 2 diabetes genetic risk score. Figure 1S. Flow chart of participants enrolment. Figure 2S. Distribution of the polygenic risk score for type 2 diabetes. Figure 3S. Joint associations of physical activity and air pollutants with incidence of type 2 diabetes after excluding participants with type 2 diabetes within 2 years of baseline. Figure 4S. Joint associations of physical activity and air pollutants with incidence of type 2 diabetes after excluding participants with missing data for covariates.Figure 5S. Joint associations of physical activity and air pollutants with incidence of type 2 diabetes after excluding participants who had type 2 diabetes related diseases. Figure 6S. Joint associations of physical activity and air pollutants with incidence of type 2 diabetes after adjusting the employment status. Figure 7S. Joint associations of physical activity or air pollution and genetic risk with the incidence of type 2 diabetes after excluding participants of non-European ancestry
Genes (97): ABO ACSL1 ADAMTS9 ADCY5 ANK1 ANKRD55 AP3S2 APOE ARL15 ASB3 ATP8B2 BCAR1 BCL11A C2CD4A CCDC85A CCND2 CDKAL1 CENPW CILP2 CMIP DGKB DMRTA1 DNER DUSP8 FAF1 FTO GCC1 GCK GCKR GIP GIPR GLIS3 GLP2R GPSM1 GRB14 GRK5 HLA-B HLA-DQA1 HMG20A HMGA2 HNF4A HSD17B12 IGF2BP2 INAFM2 INS-IGF2 IRS1 JAZF1 KCNJ11 KCNK16 KCNQ1 KLF14 KLHL42 LAMA1 LPP MACF1 MAEA MAP3K11 MC4R MNX1 MPHOSPH9 MTNR1B NOTCH2 NRXN3 PAM PAX4 PEPD PLEKHA1 PPARG PRC1 PROX1 PSMD6 PTPRD RASGRP1 RBMS1 SGCG SINHCAF SLC30A8 SLC35D3 SPRY2 SRR ST6GAL1 TBC1D4 TCF7L2 THADA TLE1 TLE4 TMEM154 TMEM163 TP53INP1 UBE2E2 VPS26A WFS1 ZBED3 ZFAND3 ZFAND6 ZMIZ1 ZZEF1
